Paper: PMC9986671 (part 27 of 57)
Source: Rummagene, which extracts columns of genes from supplementary tables. Genes are given as human symbols even where the study used another organism, and not in the table's order.

Column: 41598_2023_30892_MOESM3_ESM.xlsx-GSE44770-Unnamed_75
Caption: infection (Fig. 1a and Supplementary 1). Pathway Analysis of upregulated genes showed AGE-RAGE and p5**3**  Supplementary Information 3
Genes (28): ABCB10 AGPS ANXA5 CHST8 CLIC1 DPYD DRC8 DUSP6 EGLN3 FBXO22 FOXE3 FRZB GPA33 ITGB1 KCNH2 MRAP MYBPC2 NUDCD2 NUDT21 PKN3 RIF1 RPLP2 STX4 TMEM186 TMEM51 WHRN ZNF367 ZNF76

Column: 41598_2023_30892_MOESM3_ESM.xlsx-GSE44770-Unnamed_76
Caption: infection (Fig. 1a and Supplementary 1). Pathway Analysis of upregulated genes showed AGE-RAGE and p5**3**  Supplementary Information 3
Genes (27): ADGRE1 AHCTF1 CDC42EP3 CTSD ECSIT FNTA FRZB KCND3 LY75 MRPL32 MYLIP NRP2 PAX6 PELI1 PLAGL1 PSMC6 PTRH2 RRP15 SH3BGRL3 SNX21 SPTAN1 TMC1 TMEM44 TOMM40L WNT8A YPEL4 ZSWIM4

Column: 41598_2023_30892_MOESM3_ESM.xlsx-GSE44770-Unnamed_77
Caption: infection (Fig. 1a and Supplementary 1). Pathway Analysis of upregulated genes showed AGE-RAGE and p5**3**  Supplementary Information 3
Genes (27): ABCB10 ADAM23 ATP5IF1 CENPH DEFB1 DGAT1 DLGAP2 DUSP2 DUSP3 DUSP6 ENC1 GGA2 GOLIM4 MBD5 MED18 MRPL34 NRDC PIGK POU5F1 RALGPS2 RAPGEF1 SLC44A3 TMC6 USP32 VAMP1 ZNF467 ZNF77

Column: 41598_2023_30892_MOESM3_ESM.xlsx-GSE44770-Unnamed_78
Caption: infection (Fig. 1a and Supplementary 1). Pathway Analysis of upregulated genes showed AGE-RAGE and p5**3**  Supplementary Information 3
Genes (27): ACTL6B CHD9 DUSP4 FARS2 FBH1 JAM3 LYPLAL1 MBD6 MED27 MYOG NEFL NUDT18 OLFML2A PAX2 PIGV PROKR2 RING1 SERBP1 SLC29A4 SLC39A13 SLC44A1 STAT4 STK11 TAOK3 TMEFF1 TNFRSF12A TUT1

Column: 41598_2023_30892_MOESM3_ESM.xlsx-GSE44770-Unnamed_79
Caption: infection (Fig. 1a and Supplementary 1). Pathway Analysis of upregulated genes showed AGE-RAGE and p5**3**  Supplementary Information 3
Genes (26): CITED2 DNAI7 DUSP1 EDN1 FBXW7 HAS3 IFNGR1 ITPKB KCND3 MAP3K4 MRPL45 PHF8 PIGG PLSCR1 PPARD QTGAL RMI1 SESN3 SLC16A1 SNX17 TAOK2 TLCD4 TMEFF2 TMEM65 WNT7B ZNF365

Column: 41598_2023_30892_MOESM3_ESM.xlsx-GSE44770-Unnamed_80
Caption: infection (Fig. 1a and Supplementary 1). Pathway Analysis of upregulated genes showed AGE-RAGE and p5**3**  Supplementary Information 3
Genes (27): ADAM33 CASD1 CCN2 CLTC DUSP1 F9 FNTB GNL1 GPA33 HK2 ITPK1 LRRC49 MAP3K5 MCEE NSUN3 PAX7 PPARG RING1 SAMD5 SLC29A1 SPHK2 SPP1 TRIM8 TUBB2B USP9X ZNF219 ZNF692

Column: 41598_2023_30892_MOESM3_ESM.xlsx-GSE44770-Unnamed_81
Caption: infection (Fig. 1a and Supplementary 1). Pathway Analysis of upregulated genes showed AGE-RAGE and p5**3**  Supplementary Information 3
Genes (28): AIFM1 ANGPTL4 BMP8B CCDC9 CEPT1 EEA1 ELOVL5 FADS2 FBXW4 GNL3 KCNMA1 LAPTM4A MAMDC2 MMP16 MRAS OAT OTUD7B PAWR PIGF PIM1 SLC39A13 SORCS3 TAOK2 TEX10 TSR1 TUBA1C TUBA4A UCP2

Column: 41598_2023_30892_MOESM3_ESM.xlsx-GSE44770-Unnamed_82
Caption: infection (Fig. 1a and Supplementary 1). Pathway Analysis of upregulated genes showed AGE-RAGE and p5**3**  Supplementary Information 3
Genes (28): ACTL6A AGPS AKAP13 CDC25B CEP250 FAM234A GAB2 HAS3 HCST IFT140 JAM2 KCNH2 LITAF MANEAL MRPL50 NIPBL PKN1 PKN2 PLCB1 PRSS12 PSMA1 SESN3 SLC7A7 SLMAP STK11 SYNPO2 TRIM5 WNT7A

Column: 41598_2023_30892_MOESM3_ESM.xlsx-GSE44770-Unnamed_83
Caption: infection (Fig. 1a and Supplementary 1). Pathway Analysis of upregulated genes showed AGE-RAGE and p5**3**  Supplementary Information 3
Genes (27): APEX1 CDC42EP3 CDC42EP4 FOS INCENP JAM3 LEPR LRRC7 MAN1A1 MED27 MRPL40 NCAPD3 NUF2 PELI2 PIAS3 PRSS23 RGMA SAP30 SESN2 SGMS1 SIRT3 SIRT5 SNX22 SPP1 YPEL5 ZNF235 ZNF445

Column: 41598_2023_30892_MOESM3_ESM.xlsx-GSE44770-Unnamed_84
Caption: infection (Fig. 1a and Supplementary 1). Pathway Analysis of upregulated genes showed AGE-RAGE and p5**3**  Supplementary Information 3
Genes (28): ARF6 CBFA2T3 CDC42EP3 CRAT CRLF3 DDB2 DDX59 DYNLL2 FBXW7 FLVCR1 GET1 GSX2 HADHB KCNA4 KIFC3 MAP3K5 MFN2 NPAS4 PCMTD2 PIM1 PTRH2 RAPGEF1 SLC16A6 SLC39A13 SLCO3A1 TMC8 TSR2 TUBA1A

Column: 41598_2023_30892_MOESM3_ESM.xlsx-GSE44770-Unnamed_85
Caption: infection (Fig. 1a and Supplementary 1). Pathway Analysis of upregulated genes showed AGE-RAGE and p5**3**  Supplementary Information 3
Genes (27): CCNT1 DAB2IP EIF1AX ELOVL6 FGFBP3 GPRC5B IL17RA ING3 KCNH2 MAP3K5 MRPL47 NAALADL1 PKN2 PPARG PRMT8 SGMS1 SLC25A40 STAT6 SYNCRIP TAF6L TANK TPST2 TRUB1 TUBA3E TUT1 WT1 YPEL3

Column: 41598_2023_30892_MOESM3_ESM.xlsx-GSE44770-Unnamed_86
Caption: infection (Fig. 1a and Supplementary 1). Pathway Analysis of upregulated genes showed AGE-RAGE and p5**3**  Supplementary Information 3
Genes (28): ADAM23 ANGPTL4 ANKRD55 BNIP3L CDC42EP5 COL2A1 CTNNBIP1 EMP3 GMNN IDUA LIMS1 MEF2D MFNG NIPA2 NKRF PDE4D PKN1 PPARA PTF1A SH3GLB2 SIRT3 SNX24 TUBA3E UBL3 VAMP2 ZNF205 ZNF367 ZNF473

Column: 41598_2023_30892_MOESM3_ESM.xlsx-GSE44770-Unnamed_87
Caption: infection (Fig. 1a and Supplementary 1). Pathway Analysis of upregulated genes showed AGE-RAGE and p5**3**  Supplementary Information 3
Genes (27): ADCY2 APPL2 ARCN1 ARF5 BNIP3L CASD1 CENPP DRC8 FOS HEY1 IL6ST JAM2 JOSD2 KNL1 LGR5 LRRC3B NCOR2 NEK2 RAP2B RAPGEF1 SAMD8 SLC27A1 SLC29A1 SPP2 URM1 ZBTB38 ZFR

Column: 41598_2023_30892_MOESM3_ESM.xlsx-GSE44770-Unnamed_88
Caption: infection (Fig. 1a and Supplementary 1). Pathway Analysis of upregulated genes showed AGE-RAGE and p5**3**  Supplementary Information 3
Genes (28): AOAH AP2M1 CEP68 CRBN CRLF1 CSMD3 CSTB DRC8 DYNLL1 EMP1 FBXO11 FOS KCNMA1 LYPLAL1 LYRM1 MSI2 NIP7 PAIP2 PTP4A2 RIF1 RIOK1 SIRAL2 SQSTM1 TMEM106A WNT8A YPEL5 ZBTB38 ZNF593

Column: 41598_2023_30892_MOESM3_ESM.xlsx-GSE44770-Unnamed_89
Caption: infection (Fig. 1a and Supplementary 1). Pathway Analysis of upregulated genes showed AGE-RAGE and p5**3**  Supplementary Information 3
Genes (28): ATP23 CDC123 CDC42EP3 DUSP6 EGLN3 FBXO11 FBXO15 FBXO22 FOS JARID2 JOSD1 KCNG3 KPNB1 NAB1 NEFL OLFM2 PECR PELI2 PIAS2 PTAFR RNF144B SEZ6 SP100 SS18 TMEM163 TMEM59 WNT7B WWOX

Column: 41598_2023_30892_MOESM3_ESM.xlsx-GSE44770-Unnamed_90
Caption: infection (Fig. 1a and Supplementary 1). Pathway Analysis of upregulated genes showed AGE-RAGE and p5**3**  Supplementary Information 3
Genes (28): APPL1 ATP23 ATRNL1 CYP7B1 EMB FTL G0S2 GRAMD2B GSX2 LRRC17 MAPKAPK3 MED27 MINPP1 MSH6 MTCH1 NAB1 PIPOX POFUT2 RABEP1 RASL11A SEZ6 SF3B3 SLC7A1 SNX16 SNX30 VAMP4 VAMP8 WDR37

Column: 41598_2023_30892_MOESM3_ESM.xlsx-GSE44770-Unnamed_91
Caption: infection (Fig. 1a and Supplementary 1). Pathway Analysis of upregulated genes showed AGE-RAGE and p5**3**  Supplementary Information 3
Genes (27): CCNDBP1 CEP295 DDB1 DHRS3 DUSP1 EDN1 EGFR FBXO28 FSTL4 GAS6 GOLIM4 MACO1 MAPKAPK2 MINPP1 MTCH2 NFATC2IP PCCA PSMA3 RPL10 SAMD4A SLC20A2 SLC7A3 TXNDC9 YWHAZ ZC3H10 ZCRB1 ZNF76

Column: 41598_2023_30892_MOESM3_ESM.xlsx-GSE44770-Unnamed_92
Caption: infection (Fig. 1a and Supplementary 1). Pathway Analysis of upregulated genes showed AGE-RAGE and p5**3**  Supplementary Information 3
Genes (26): ADAT2 ATP12A CCNT1 DAB2IP DYDC2 ELOVL5 ETV5 FGD4 FSTL5 GATAD2A IL6ST LYPLA1 MAPKAPK2 MRPS30 MYT1 NRF1 PLOD3 PRAM1 PSMA4 PSMA5 RNMT SLC25A19 SLC25A40 STX6 VAMP2 ZNF219

Column: 41598_2023_30892_MOESM3_ESM.xlsx-GSE44770-Unnamed_93
Caption: infection (Fig. 1a and Supplementary 1). Pathway Analysis of upregulated genes showed AGE-RAGE and p5**3**  Supplementary Information 3
Genes (27): ADAM29 ASCL1 BMP2K CNOT6L ETV6 FABP4 FGD6 FOXO3 GGA1 GRK3 HCST HHAT IFT140 MEF2D MSI2 PCYT1B PKN2 ROR2 RPL11 SAP30 SLC27A4 SNX22 SPSB1 TLR3 ZBTB24 ZNF670 ZNF687

Column: 41598_2023_30892_MOESM3_ESM.xlsx-GSE44770-Unnamed_94
Caption: infection (Fig. 1a and Supplementary 1). Pathway Analysis of upregulated genes showed AGE-RAGE and p5**3**  Supplementary Information 3
Genes (28): APEH CDKL5 CHN2 COP1 EGFR FBXO25 FOXP1 GLRA2 INCENP IRF1 KCNA3 KCNE3 KHDRBS1 MYBBP1A ODC1 PCNA PLXDC2 PMS1 PSMB3 ROM1 SAV1 SIGLEC8 STAT4 STK39 TCF15 TFF1 TNFRSF8 WDR37

Column: 41598_2023_30892_MOESM3_ESM.xlsx-GSE44770-Unnamed_95
Caption: infection (Fig. 1a and Supplementary 1). Pathway Analysis of upregulated genes showed AGE-RAGE and p5**3**  Supplementary Information 3
Genes (25): ANAPC7 ANXA2 CENPL CINP COL11A2 FADS3 GLRA3 GMPR HAS3 KIFC3 LAPTM4A MAP3K5 MME MSH6 NT5E PABPC1 PLAGL1 RAP1B RPS27L SNX30 TCF12 THAP12 TXNDC9 UCP2 YPEL2

Column: 41598_2023_30892_MOESM3_ESM.xlsx-GSE44770-Unnamed_96
Caption: infection (Fig. 1a and Supplementary 1). Pathway Analysis of upregulated genes showed AGE-RAGE and p5**3**  Supplementary Information 3
Genes (27): CASD1 CDH18 CEP250 FAM117A FLNB FOS KCNH3 MAPT MED20 MFNG MRPS31 NCAPD2 NCOA4 NRDC NRF1 PGAM1 RIF1 SIGLEC1 SLC9A1 SNX25 SOCS1 SPP1 STAT1 STXBP5L TMEM69 UAP1 ZSWIM6

Column: 41598_2023_30892_MOESM3_ESM.xlsx-GSE44770-Unnamed_97
Caption: infection (Fig. 1a and Supplementary 1). Pathway Analysis of upregulated genes showed AGE-RAGE and p5**3**  Supplementary Information 3
Genes (28): AMDHD2 ATXN7 BCLAF1 CDC25A COL22A1 CRLF3 DGAT2 DYNLL1 FLNC FOXO3 FSCN1 GABRA2 HSF4 JAM2 MAP3K8 NRF1 PDCD7 PSMB2 RPS27L SFTPD SLC29A1 SNX27 TCF12 TMEM106A TMEM39B TTLL1 TUT1 UROD

Column: 41598_2023_30892_MOESM3_ESM.xlsx-GSE44770-Unnamed_98
Caption: infection (Fig. 1a and Supplementary 1). Pathway Analysis of upregulated genes showed AGE-RAGE and p5**3**  Supplementary Information 3
Genes (28): ADAM23 AP2S1 CFAP52 CRB3 ELOVL6 EMP1 FADS1 FBXO27 FOXO1 G3BP1 GPRC5C HDAC4 HSD17B8 IL6ST KCNH5 LRRC28 MFN2 NCOR2 NHSL3 NPAS4 PICK1 RPS15A RPS27A RUNX1T1 SLMAP UQCRH YPEL5 ZNF207

Column: 41598_2023_30892_MOESM3_ESM.xlsx-GSE44770-Unnamed_99
Caption: infection (Fig. 1a and Supplementary 1). Pathway Analysis of upregulated genes showed AGE-RAGE and p5**3**  Supplementary Information 3
Genes (27): BBOX1 BID CORO1C CYB561 DEFB1 EGLN3 EIF4EBP1 FLNB FST FTL LENG1 MTHFD1L NFAT5 PIAS4 PIGB PTRH1 RAP1GAP RHOF RIF1 RPS3 SAMD1 SLC24A3 SLC25A40 TEX14 TNFRSF14 ZNF225 ZNF462

Column: 41598_2023_30892_MOESM3_ESM.xlsx-GSE44770-Unnamed_100
Caption: infection (Fig. 1a and Supplementary 1). Pathway Analysis of upregulated genes showed AGE-RAGE and p5**3**  Supplementary Information 3
Genes (28): AP4S1 BCL2L13 FBXO27 GTF2A2 IL12RB1 LRP1 MBD5 MCF2 MEF2D MRPL45 MSH2 NHERF1 OLFML2A OXNAD1 PIAS3 PICK1 PIGG RABAC1 RPL15 SAMD4B SERPINB9 SERTAD1 SHC4 SIAE SLC25A44 SMYD3 TBR1 YPEL5

Column: 41598_2023_30892_MOESM3_ESM.xlsx-GSE44770-Unnamed_101
Caption: infection (Fig. 1a and Supplementary 1). Pathway Analysis of upregulated genes showed AGE-RAGE and p5**3**  Supplementary Information 3
Genes (28): ALOX5 ARL6 CCN2 CDKN3 DYNC2I2 FBXO17 IL12RB1 LAPTM4A LRRC28 MBD6 MTCH2 NPAS4 PIGF PPM1L PRSS12 RELT RPS2 SEMA3C SERPIND1 SLC25A46 SMS SMYD2 SNN STYX TARBP1 TKT ZBTB16 ZNF224

Column: 41598_2023_30892_MOESM3_ESM.xlsx-GSE44770-Unnamed_102
Caption: infection (Fig. 1a and Supplementary 1). Pathway Analysis of upregulated genes showed AGE-RAGE and p5**3**  Supplementary Information 3
Genes (27): ADH1A ANKRD33 ATXN1 B3GALT4 CCDC68 DLD DYNLL1 EIF4EBP2 EXTL3 GPC3 GSX2 GZF1 MDH1 MEF2D MPP1 PITX3 POFUT2 RPL18 SLC39A14 SMO SMYD5 STK39 STX7 TTLL5 UROS YY1 ZNF598

Column: 41598_2023_30892_MOESM3_ESM.xlsx-GSE44770-Unnamed_103
Caption: infection (Fig. 1a and Supplementary 1). Pathway Analysis of upregulated genes showed AGE-RAGE and p5**3**  Supplementary Information 3
Genes (26): ADGRG1 AP4S1 APBB2 ATXN3 BCDIN3D CASD1 CGREF1 CPAP CTNND1 DNAH5 F3 FBXO36 FBXW4 FOXO1 GNL3 GRAMD1A GSR KCNB2 LY6H PAFAH1B1 PIM1 PON1 RAP1A RPS27A STAT3 ZSWIM5

Column: 41598_2023_30892_MOESM3_ESM.xlsx-GSE44770-Unnamed_104
Caption: infection (Fig. 1a and Supplementary 1). Pathway Analysis of upregulated genes showed AGE-RAGE and p5**3**  Supplementary Information 3
Genes (27): ATXN2L ATXN7 CCNT2 DHRS3 ETNK1 FOXN2 GRN IRS2 LRRC27 MLXIPL NEK2 NHSL3 NPAS3 NT5C2 ODC1 PIAS4 PPARD RPL17 SCAND1 SHC4 SIRT3 SLC25A40 SNX22 SVIL TOX4 TP53I11 TXNDC5

Column: 41598_2023_30892_MOESM3_ESM.xlsx-GSE44770-Unnamed_105
Caption: infection (Fig. 1a and Supplementary 1). Pathway Analysis of upregulated genes showed AGE-RAGE and p5**3**  Supplementary Information 3
Genes (28): AAK1 ATP10A ATP23 BLCAP BNIP3L CSMD1 DDB2 EIF4EBP1 FADS2 G3BP1 GRIA2 HPS6 LDLR LRRC14 MSH6 NQO2 P2RY14 PSMB8 RASL11B SAMD3 SERBP1 SOCS3 SULF2 THSD4 TICAM2 TMEM35A YRDC ZNF687

Column: 41598_2023_30892_MOESM3_ESM.xlsx-GSE44770-Unnamed_106
Caption: infection (Fig. 1a and Supplementary 1). Pathway Analysis of upregulated genes showed AGE-RAGE and p5**3**  Supplementary Information 3
Genes (28): AKAP6 BCAR3 CEP250 DHRS3 DLX1 DMXL1 DRAP1 FBXO15 GOLIM4 GPC6 MBP MSH2 NCOR2 NFIL3 NOC4L NUDT21 PMVK PORCN RAPGEF1 RPL19 SPDEF STAT2 TCP11 TMEM60 TRUB1 UBAP1 VPS33A YTHDF2

Column: 41598_2023_30892_MOESM3_ESM.xlsx-GSE44770-Unnamed_107
Caption: infection (Fig. 1a and Supplementary 1). Pathway Analysis of upregulated genes showed AGE-RAGE and p5**3**  Supplementary Information 3
Genes (27): CCNDBP1 CDKL3 DLX2 GRK3 HSPA1L ITPKB KIFC3 LYRM1 LYRM2 MAP3K8 MAP4K4 MCFD2 MLLT3 MOBP OAT PIPOX RIC3 SON SP3 STAT3 TRMT1 TSR1 TTLL5 TXNDC2 TXNDC5 ZBTB20 ZNF436

Column: 41598_2023_30892_MOESM3_ESM.xlsx-GSE44770-Unnamed_108
Caption: infection (Fig. 1a and Supplementary 1). Pathway Analysis of upregulated genes showed AGE-RAGE and p5**3**  Supplementary Information 3
Genes (28): AFTPH ALAS1 ANKMY2 BIK BRPF1 CNPY2 CNTROB COP1 DLX3 DMXL1 EVI5 FBXO15 FOXC1 GOPC NFIB NOC3L NOC4L NRIP1 PCGF5 PIM3 RORB SLC27A4 STAT3 TAOK3 TM9SF3 TMEM62 ZCRB1 ZNF428

Column: 41598_2023_30892_MOESM3_ESM.xlsx-GSE44770-Unnamed_109
Caption: infection (Fig. 1a and Supplementary 1). Pathway Analysis of upregulated genes showed AGE-RAGE and p5**3**  Supplementary Information 3
Genes (28): ABLIM1 CNPY3 FAM117A FHL2 FOXP1 FTL GATAD2A GDF15 KIAA2013 LRCH3 LRCH4 MACO1 NHSL3 PHLDA1 PIPOX PRELID3A PSMA3 SH3BP5 SHC3 SLC14A1 SLC43A3 SNX17 TENT5A TMEM65 TSEN2 USP9Y WT1 ZNF697

Column: 41598_2023_30892_MOESM3_ESM.xlsx-GSE44770-Unnamed_110
Caption: infection (Fig. 1a and Supplementary 1). Pathway Analysis of upregulated genes showed AGE-RAGE and p5**3**  Supplementary Information 3
Genes (27): BYSL CUX2 DLX2 DYSF ETNK1 FOXP4 FRYL GGA1 GOT1 ISY1 KCNE3 KCNG1 LAPTM4B LAPTM5 LETM1 MRPL58 MSH6 MYLIP NFE2L1 PSMA2 SCD5 SH3BP4 SLC14A2 SLC20A1 STK38 UBAP1 WNT7B

Column: 41598_2023_30892_MOESM3_ESM.xlsx-GSE44770-Unnamed_111
Caption: infection (Fig. 1a and Supplementary 1). Pathway Analysis of upregulated genes showed AGE-RAGE and p5**3**  Supplementary Information 3
Genes (28): ARL13B ARPC5 DGKE DLX5 E2F3 ECE1 FILIP1 FNTA FSCN1 GSR HLA-DMA KIAA2013 MBP MSH2 NXT1 ODF1 PDCD7 PIAS2 PKN1 PTEN SATB2 SERBP1 SHC2 TCP1 TMEM59 UCP2 USP8 XPO7

Column: 41598_2023_30892_MOESM3_ESM.xlsx-GSE44770-Unnamed_112
Caption: infection (Fig. 1a and Supplementary 1). Pathway Analysis of upregulated genes showed AGE-RAGE and p5**3**  Supplementary Information 3
Genes (28): BMF BTAF1 CRLF3 DGAT1 DLX3 FOXN2 GPR65 HES1 HHEX HSP90AB1 KCNA3 KPNB1 LYRM7 MICALL2 NENF NPAS1 PELI1 RANBP9 RIF1 ROR2 SLC9A8 SPSB1 TAOK3 UBE2G2 UBTD1 YPEL2 ZBTB16 ZNF208

Column: 41598_2023_30892_MOESM3_ESM.xlsx-GSE44770-Unnamed_113
Caption: infection (Fig. 1a and Supplementary 1). Pathway Analysis of upregulated genes showed AGE-RAGE and p5**3**  Supplementary Information 3
Genes (28): AP2S1 CAP2 CCDC9 CDC73 COX4I1 CXCR4 EBAG9 FAH FBXO11 GMNN GRAMD1A IL6ST LRRC58 MRPL1 NDC80 NEK6 NPAS2 PDCD7 PSMB5 PTF1A RBBP6 SEMA5A SHC1 SLC16A9 SLC38A2 SLC9A9 TMUB2 TSR1

Column: 41598_2023_30892_MOESM3_ESM.xlsx-GSE44770-Unnamed_114
Caption: infection (Fig. 1a and Supplementary 1). Pathway Analysis of upregulated genes showed AGE-RAGE and p5**3**  Supplementary Information 3
Genes (28): APBB2 CA12 CORO1B F13A1 FBXO27 FGD4 FSCN1 HMG20B KHDRBS1 KIAA1549 KITLG LGR5 LY86 MAP3K9 NAXE NPAS3 NPTXR PER2 PSMB2 PSMC1 PTEN SEMA5B SLC17A5 SLC38A4 SP3 TMEM39A YPEL3 ZNF592

Column: 41598_2023_30892_MOESM3_ESM.xlsx-GSE44770-Unnamed_115
Caption: infection (Fig. 1a and Supplementary 1). Pathway Analysis of upregulated genes showed AGE-RAGE and p5**3**  Supplementary Information 3
Genes (26): ARL8B CCNT2 CTNNBL1 CYRIB DEFB1 ERP29 ETNK1 FBXO42 FOXN3 IGSF21 ITGAV LIMS1 MAP3K4 MAX MSX1 PIN4 PLOD3 PMS2 PSMB1 PURA RORA RPL10 SMS SNX16 SVIL ZDHHC9

Column: 41598_2023_30892_MOESM3_ESM.xlsx-GSE44770-Unnamed_116
Caption: infection (Fig. 1a and Supplementary 1). Pathway Analysis of upregulated genes showed AGE-RAGE and p5**3**  Supplementary Information 3
Genes (28): ANAPC2 ARL3 ATP5F1A ATP8A2 AXL CIP2A EPM2A FBXO31 GDF15 GLRA2 GSTA3 HDDC2 IL6ST JAZF1 KPNB1 KSR1 MFN2 OLFML2A PDCD6 PGLS PTPRE RORA RUVBL1 SNN SUMO3 TMEM18 YPEL5 ZSWIM6

Column: 41598_2023_30892_MOESM3_ESM.xlsx-GSE44770-Unnamed_117
Caption: infection (Fig. 1a and Supplementary 1). Pathway Analysis of upregulated genes showed AGE-RAGE and p5**3**  Supplementary Information 3
Genes (28): BZW2 CCN2 CCNG2 CCNT2 CSNK1G2 ITGAV KCNF1 KCNH3 LEPR MAZ MNAT1 MSI2 NFIC NHSL3 NSMAF PCNX1 PTPN1 RASL11B RNASEH2B RNASET2 SAMD1 STAT3 STK24 STX5 TBXAS1 TIMM13 TRIM65 YPEL3

Column: 41598_2023_30892_MOESM3_ESM.xlsx-GSE44770-Unnamed_118
Caption: infection (Fig. 1a and Supplementary 1). Pathway Analysis of upregulated genes showed AGE-RAGE and p5**3**  Supplementary Information 3
Genes (28): AK2 ARL2 CCNG1 EIF4EBP1 FGF5 FRY FTL IPO7 KCNH5 KCNJ6 ME2 NCF1 NFE2L2 PSMB6 RASL10A SP3 SP4 SPRY4 STX4 THAP12 TNFRSF8 TXNDC9 USP9X VPS37A YAF2 YY1 ZNF692 ZSWIM5

Column: 41598_2023_30892_MOESM3_ESM.xlsx-GSE44770-Unnamed_119
Caption: infection (Fig. 1a and Supplementary 1). Pathway Analysis of upregulated genes showed AGE-RAGE and p5**3**  Supplementary Information 3
Genes (28): APBA2 CCNT1 CCNT2 CORO1C EIF5B FOXP1 GGA2 HHAT HTR1F KHDRBS1 LAPTM4A MAP3K4 NDE1 PIN4 RABAC1 RPH3AL SALL1 SLC8A1 SMYD2 SNX15 TBXAS1 TRIM71 UBFD1 UBR4 VPS37B WWP2 YAF2 ZNF585A

Column: 41598_2023_30892_MOESM3_ESM.xlsx-GSE44770-Unnamed_120
Caption: infection (Fig. 1a and Supplementary 1). Pathway Analysis of upregulated genes showed AGE-RAGE and p5**3**  Supplementary Information 3
Genes (28): APAF1 ATXN3 CDH8 FAS FNTB GPR68 HSPA1A HTR1A MAF MAP3K1 MAP3K5 MAP4K4 MBD1 MEF2D MIPEP MYD88 NCF2 NRF1 PEF1 RPS15A SAXO6 SESN3 SOCS3 SPG11 TEC TNFRSF1A TXNL4A ZNF425

Column: 41598_2023_30892_MOESM3_ESM.xlsx-GSE44770-Unnamed_121
Caption: infection (Fig. 1a and Supplementary 1). Pathway Analysis of upregulated genes showed AGE-RAGE and p5**3**  Supplementary Information 3
Genes (28): ACTR3 AMDHD2 BCAR3 BTAF1 CDC14A CRLF1 CRTC3 EPM2A FBXO32 FBXO42 KCNB1 KPNA2 MAX MBD6 MLPH NCF4 NXT1 PIK3CA RNASET2 SALL3 SESN2 SLC25A1 SMYD3 STAT1 STAT3 TXLNB UBE2D2 ZNF428

Column: 41598_2023_30892_MOESM3_ESM.xlsx-GSE44770-Unnamed_122
Caption: infection (Fig. 1a and Supplementary 1). Pathway Analysis of upregulated genes showed AGE-RAGE and p5**3**  Supplementary Information 3
Genes (28): APEX2 CDKN2A CNPY4 EIF4ENIF1 EIF5B ERBIN FBLIM1 FCSK FLT1 FRMD8 HSP90AB1 KATNIP MATCAP2 MDH1 MYLIP NFIC NUCKS1 NUMA1 PLCL2 PMVK RIF1 SALL4 SLA SMYD4 SP5 SYF2 ZNF207 ZNF444

Column: 41598_2023_30892_MOESM3_ESM.xlsx-GSE44770-Unnamed_123
Caption: infection (Fig. 1a and Supplementary 1). Pathway Analysis of upregulated genes showed AGE-RAGE and p5**3**  Supplementary Information 3
Genes (27): ACTR2 ADORA2B AKAP8L BCL2L13 BMF FNTA FSCN1 GOLIM4 IREB2 ITGB5 KNL1 MAP3K7 PIAS3 PIM1 PSMB3 RANBP9 RORA SH2D4B SLC38A2 SLC9D1 SMOC1 SP8 STYK1 TMBIM1 TXNDC5 UTP3 ZNF689

Column: 41598_2023_30892_MOESM3_ESM.xlsx-GSE44770-Unnamed_124
Caption: infection (Fig. 1a and Supplementary 1). Pathway Analysis of upregulated genes showed AGE-RAGE and p5**3**  Supplementary Information 3
Genes (28): APIP ARL2 ATAD2 CYP51A1 FRY GALM GTF2I HPSE HSP90AA1 ITGA8 KCNH5 NADK NRDC PIM3 PPP1R16B PRDM1 PSMB8 PTEN SH2D4B SLC25A40 SLC38A2 SQSTM1 SULF1 TMBIM1 TMEM120A TMEM67 VPS26C ZBTB20

Column: 41598_2023_30892_MOESM3_ESM.xlsx-GSE44770-Unnamed_125
Caption: infection (Fig. 1a and Supplementary 1). Pathway Analysis of upregulated genes showed AGE-RAGE and p5**3**  Supplementary Information 3
Genes (27): ADORA3 APTX BAG4 BDNF DSC3 EBAG9 EIF4ENIF1 ETFA HPS1 IRAG2 KCNK9 KPNA1 MAGI1 MAP3K9 MSI2 NRARP NRF1 NUDT21 PPP1R12A ROCK2 SOCS5 STAT3 TRIM56 UBE2E3 UBP1 USP1 ZNF205

Column: 41598_2023_30892_MOESM3_ESM.xlsx-GSE44770-Unnamed_126
Caption: infection (Fig. 1a and Supplementary 1). Pathway Analysis of upregulated genes showed AGE-RAGE and p5**3**  Supplementary Information 3
Genes (28): ARRB1 CENPH DHRS3 EDC3 ETFB FBXO22 FOXK2 FTL HPS1 HPS6 KLF4 KRCC1 LEO1 LIMS1 MAP2K3 MAP3K7 MATCAP2 MSLN ONECUT2 SRD5A3 SRF STK10 STK38 STX7 TLE3 TMSB10 VPS37A ZNF76

Column: 41598_2023_30892_MOESM3_ESM.xlsx-GSE44770-Unnamed_127
Caption: infection (Fig. 1a and Supplementary 1). Pathway Analysis of upregulated genes showed AGE-RAGE and p5**3**  Supplementary Information 3
Genes (27): ANKRD54 ATP10A ATP10D CORO2A DYSF EDC3 ESRRA FADS1 FBXO15 FHIT FUNDC1 GATAD2A GRIA2 HHEX HPS3 LNX2 LYRM1 NGRN POFUT2 POU4F2 RAB43 RPS9 S100A2 SNX17 STK16 TLE4 TNFRSF1B

Column: 41598_2023_30892_MOESM3_ESM.xlsx-GSE44770-Unnamed_128
Caption: infection (Fig. 1a and Supplementary 1). Pathway Analysis of upregulated genes showed AGE-RAGE and p5**3**  Supplementary Information 3
Genes (27): ACP6 ANKRD44 AP2M1 B3GALT6 BYSL CAPZB CLCF1 DLX2 FBXO31 FLNA HTR2C KPNA4 MLLT1 RAD23B RAP1B RPS7 SESN3 SPSB2 SRM SULF2 SUMO1 TPD52 TUBB6 UBE2E2 UCKL1 UVRAG ZFP36

Column: 41598_2023_30892_MOESM3_ESM.xlsx-GSE44770-Unnamed_129
Caption: infection (Fig. 1a and Supplementary 1). Pathway Analysis of upregulated genes showed AGE-RAGE and p5**3**  Supplementary Information 3
Genes (27): AGA ASXL1 CCND2 CDC25A CENPE CXCL12 DDOST ELFN2 EPM2A ERC1 EXO1 FBXO31 FURIN HPS5 KHDRBS3 MAP3K8 NFIA RGS3 RPS8 SEMA6D SLMAP SOCS3 STK16 TIA1 TLE3 ZNF646 ZNRF2

Column: 41598_2023_30892_MOESM3_ESM.xlsx-GSE44770-Unnamed_130
Caption: infection (Fig. 1a and Supplementary 1). Pathway Analysis of upregulated genes showed AGE-RAGE and p5**3**  Supplementary Information 3
Genes (27): ARPC5 ATRN BCAS3 BMPER CCDC6 CCDC85B CXXC5 EIF1AX FBLIM1 FOXP2 GSTA4 ITGAV KCNH3 KHSRP MAGI3 MGAT4C NFATC2IP NOXA1 NUDT21 PIM3 PORCN RBPMS SNAP29 SNRPN SP1 TSPAN12 ZSWIM7

Column: 41598_2023_30892_MOESM3_ESM.xlsx-GSE44770-Unnamed_131
Caption: infection (Fig. 1a and Supplementary 1). Pathway Analysis of upregulated genes showed AGE-RAGE and p5**3**  Supplementary Information 3
Genes (27): AGTPBP1 ATXN1 BMP2K BOC CREM DGCR2 FEM1C KSR1 NFIB NUDT15 PCYOX1L PIM1 POLR3GL QKI RBX1 RPS5 SAMD1 SESN2 SPSB1 TBXAS1 TSPAN32 TTLL5 UPP1 USP2 USP5 ZNF207 ZNF655

Column: 41598_2023_30892_MOESM3_ESM.xlsx-GSE44770-Unnamed_132
Caption: infection (Fig. 1a and Supplementary 1). Pathway Analysis of upregulated genes showed AGE-RAGE and p5**3**  Supplementary Information 3
Genes (27): BCL2L11 BIRC6 CSNK1A1 DST E2F3 EHBP1 GNL3L GPR85 HSP90AA1 IGFBP2 KCNH6 KPNA4 NKX3-2 NUDT15 OLFM3 PIPOX PKN1 PSMC3 REST RPS6 SLC25A1 SP3 STK17B TMEM120A VPS13D ZNF445 ZNF565

Column: 41598_2023_30892_MOESM3_ESM.xlsx-GSE44770-Unnamed_133
Caption: infection (Fig. 1a and Supplementary 1). Pathway Analysis of upregulated genes showed AGE-RAGE and p5**3**  Supplementary Information 3
Genes (26): ARNT ATAD2 ATXN2L CRLF3 FBXW7 FEM1B FRMD4A GLIS3 HSP90AB1 ITGA1 KPNA3 LRCH4 MAF MAP3K8 MOBP NIT1 NKX3-1 PALB2 PHLDA3 SH3BP5 SLC25A4 SLC25A45 SLCO3A1 SMOC1 SNX16 VPS13C

Column: 41598_2023_30892_MOESM3_ESM.xlsx-GSE44770-Unnamed_134
Caption: infection (Fig. 1a and Supplementary 1). Pathway Analysis of upregulated genes showed AGE-RAGE and p5**3**  Supplementary Information 3
Genes (27): ADAT1 BCAT2 CCDC9 E2F3 EFR3B FBXO15 FOXP2 KCNH7 KLHL6 KPNA1 LRCH3 LSM2 MAP3K6 MORF4L1 MRPL1 MSH3 OSBPL1A PIAS4 SLCO4C1 SPTB TNFRSF11B TNFRSF19 TRIM62 VPS13A YPEL3 ZNF428 ZNF444

Column: 41598_2023_30892_MOESM3_ESM.xlsx-GSE44770-Unnamed_135
Caption: infection (Fig. 1a and Supplementary 1). Pathway Analysis of upregulated genes showed AGE-RAGE and p5**3**  Supplementary Information 3
Genes (27): AP2M1 CABLES2 DDOST DLC1 EBNA1BP2 ETNK1 FAABTP FADS1 FBXW4 GRID2 HGD MCFD2 MTCH1 NHSL3 PIPOX PKN1 PPM1B RAD23B SAMD4B SH2B3 SLC9A8 SOCS3 SRF TESMIN TOM1L2 VPS33A ZNF408

Column: 41598_2023_30892_MOESM3_ESM.xlsx-GSE44770-Unnamed_136
Caption: infection (Fig. 1a and Supplementary 1). Pathway Analysis of upregulated genes showed AGE-RAGE and p5**3**  Supplementary Information 3
Genes (26): ACP5 ANKRD13B ARPC2 CDC5L CDK5R1 CDKL3 DBF4 GSTZ1 ILF3 MAPKAPK3 MYO3B NHSL3 PBXIP1 PDGFRA PPM1B RMND1 ROR2 SMYD2 TAOK2 TNFRSF19 TNNI3K TSPAN12 VWC2 WWP1 ZCRB1 ZNF442

Column: 41598_2023_30892_MOESM3_ESM.xlsx-GSE44770-Unnamed_137
Caption: infection (Fig. 1a and Supplementary 1). Pathway Analysis of upregulated genes showed AGE-RAGE and p5**3**  Supplementary Information 3
Genes (27): BCAT1 BMF BNIP3L CDC42 CDKL1 CHPF LRRC4C ME2 MSH6 MYT1 NDUFA13 NPC2 PGLS PINK1 PTEN RAB34 SEMA6A SEZ6L SH3GLB1 SYF2 TBC1D2B TBXAS1 TM6SF1 TTC9C UBAP1 ZNF217 ZNF438

Column: 41598_2023_30892_MOESM3_ESM.xlsx-GSE44770-Unnamed_138
Caption: infection (Fig. 1a and Supplementary 1). Pathway Analysis of upregulated genes showed AGE-RAGE and p5**3**  Supplementary Information 3
Genes (26): ADAMTS20 AP4M1 ARMCX1 DHRS3 DSC3 FCSK FOXRED2 MSI2 PGLS PPP1R16B PRP4K PRPS2 S100A2 SAP30 SCGB1A1 SLC25A19 SLC38A4 SLC9A8 SNRPE SP3 SSBP2 TICAM2 TMBIM1 TSPAN14 UBE3C YAF2

Column: 41598_2023_30892_MOESM3_ESM.xlsx-GSE44770-Unnamed_139
Caption: infection (Fig. 1a and Supplementary 1). Pathway Analysis of upregulated genes showed AGE-RAGE and p5**3**  Supplementary Information 3
Genes (27): ACO2 BLK BMP2K DIS3L2 EIF4E1B FIG4 FST KCNK2 KCTD3 MRPL2 MRTO4 NPAS4 NRG3 PIAS4 PPP1R15B PRP4K ROR2 SAT1 ST7 TP53INP1 TRIM33 TXNDC5 UNKL ZBTB17 ZFAND5 ZNF451 ZNF638

Column: 41598_2023_30892_MOESM3_ESM.xlsx-GSE44770-Unnamed_140
Caption: infection (Fig. 1a and Supplementary 1). Pathway Analysis of upregulated genes showed AGE-RAGE and p5**3**  Supplementary Information 3
Genes (27): ACTR3 ADORA2A CCNT2 CD180 CERK CNPY3 COPS8 EIF5B FEM1C LYRM4 NDUFB4 OLFM1 PDCD4 SLC25A11 SLC38A1 SLC9A9 SNRPA SOCS5 SPATA2 SSBP4 ST6GALNAC3 TANC1 TM7SF2 TNIK WWC2 ZBTB16 ZNF408

Column: 41598_2023_30892_MOESM3_ESM.xlsx-GSE44770-Unnamed_141
Caption: infection (Fig. 1a and Supplementary 1). Pathway Analysis of upregulated genes showed AGE-RAGE and p5**3**  Supplementary Information 3
Genes (25): ADCYAP1 ADORA2B APAF1 BIRC2 CCM2 CCNT1 CLCF1 CNPY3 DGKI DMTF1 E2F3 KCNF1 KPNB1 MAP3K14 MCC NUDT3 PLPBP PPP1R12A PPP1R13L SLC25A14 SLC30A1 SLC5A11 SMS TNFRSF11B UBE2D1

Column: 41598_2023_30892_MOESM3_ESM.xlsx-GSE44770-Unnamed_142
Caption: infection (Fig. 1a and Supplementary 1). Pathway Analysis of upregulated genes showed AGE-RAGE and p5**3**  Supplementary Information 3
Genes (26): ABI1 AFG2A BCL2L1 BLK CCN2 CSE1L DMXL1 DST ERBIN FRMD4A FTL HERC4 IL6ST ITGA7 LRCH1 LRP2 MYADM OLFM3 PIAS1 PRPS1 PTPN7 SEC22C SMCHD1 SUMO3 TNNI3K ZNF622

Column: 41598_2023_30892_MOESM3_ESM.xlsx-GSE44770-Unnamed_143
Caption: infection (Fig. 1a and Supplementary 1). Pathway Analysis of upregulated genes showed AGE-RAGE and p5**3**  Supplementary Information 3
Genes (26): COX6B2 FADS2 FBXO11 FBXO4 FHIT GRIA1 HM13 KNL1 LRRC8B MITD1 NTN1 PIK3AP1 PPIH PPM1L RINT1 SFT2D3 SLC27A2 SLC39A9 SLC9A7 SMYD5 SNAP29 SP3 SYF2 TBXAS1 TNFRSF21 VPS37A

Column: 41598_2023_30892_MOESM3_ESM.xlsx-GSE44770-Unnamed_144
Caption: infection (Fig. 1a and Supplementary 1). Pathway Analysis of upregulated genes showed AGE-RAGE and p5**3**  Supplementary Information 3
Genes (26): ATP10A BAGE BMP2K CENPP DBF4 EPC2 FBL HAT1 HNRNPA0 HSPBP1 KPNB1 LENG9 LRP4 LTV1 MAD1L1 MFNG PIAS2 PRTN3 RAP1B RMND1 RNF19A SP3 SP8 WHR1 YAF2 ZBTB40

Column: 41598_2023_30892_MOESM3_ESM.xlsx-GSE44770-Unnamed_145
Caption: infection (Fig. 1a and Supplementary 1). Pathway Analysis of upregulated genes showed AGE-RAGE and p5**3**  Supplementary Information 3
Genes (24): ATXN3 CASC3 CDKL1 CPNE2 CYRIB ERRFI1 FKBP5 FURIN HSD17B12 INSIG2 LRRK1 MAPKAPK2 MDM2 MLLT3 PPP1R14B PRKAA1 SAP30 SCGN SLC16A6 SPG11 TMEM26 TRIM59 TRIM71 ZNRF2

Column: 41598_2023_30892_MOESM3_ESM.xlsx-GSE44770-Unnamed_146
Caption: infection (Fig. 1a and Supplementary 1). Pathway Analysis of upregulated genes showed AGE-RAGE and p5**3**  Supplementary Information 3
Genes (26): ACO2 ANAPC4 BCAR3 BCAS3 BLK EIF2A FTSJ3 GRIA1 ICAM2 MMAA NSMAF PARD6B POMT1 PTPRZ1 RASAL2 ROCK2 SALL1 SLC25A4 SLC9A9 SOCS3 TSPAN32 VPS26C YY1 ZBTB24 ZNF205 ZNRF4

Column: 41598_2023_30892_MOESM3_ESM.xlsx-GSE44770-Unnamed_147
Caption: infection (Fig. 1a and Supplementary 1). Pathway Analysis of upregulated genes showed AGE-RAGE and p5**3**  Supplementary Information 3
Genes (26): ATP6V1G1 ATXN7 BMPER CLCC1 COMMD10 COXFA4 CTNND1 E2F3 FADS2 FOXO1 GAPDH HNRNPA1 IGFALS ITGB5 LDLRAD3 MSH6 NIT2 NOTCH1 PARD6B RTN2 S100A4 SHC4 SNAP23 TRIM47 UHRF1 ZNF428

Column: 41598_2023_30892_MOESM3_ESM.xlsx-GSE44770-Unnamed_148
Caption: infection (Fig. 1a and Supplementary 1). Pathway Analysis of upregulated genes showed AGE-RAGE and p5**3**  Supplementary Information 3
Genes (26): ACTN1 ANKRD11 ATP9A ATP9B ATXN1 BCAT2 CPAMD8 DMTF1 EIF4EBP1 FOXJ3 FYN KHDRBS1 PCDH1 PIM2 PTEN PTPRCAP RAD54L2 SAT1 SCHIP1 SESN3 SLC26A1 SRF STK11 VPS37C ZDHHC7 ZNF652
